Paper: PMC8473236
Gene lists read by software from the paper's tables and supplementary files (Rummagene). Names were converted to human gene symbols, whatever the organism studied; row order is not kept.

Column: toxins-13-00595.nxml--Gene_Name
Caption: Sequences and parameters of the primers used in real-time PCRACTBNDUFA4SDHAUQCRC2COX17ATP6ATP8Caspase 3Caspase 8Caspase 9
Genes (7): ACTB COX17 COXFA4 MT-ATP6 MT-ATP8 SDHA UQCRC2
